Paper: PMC5033653 (part 10 of 20)
Gene lists read by software from the paper's tables and supplementary files (Rummagene). Names were converted to human gene symbols, whatever the organism studied; row order is not kept.

Column: NIHMS753666-supplement-2.xlsx-pSB285-GENE_SYMBOLS
Genes (2318): VIT, ECM2, SLC45A1, OR4L1, NCOR1, CYB5R4, ARAP2, KIF1A, PDZD2, MAGEC1, MUC16, DSG2, ZNF587, WDR19, CISD3, C5orf58, ITPR2, MADCAM1, DNAH17, MAGI3, PHF12, NCOA2, TP53AIP1, HMCN1, RAD9B, MAGEB1, MAGI1, HGSNAT, MDH1B, BAHD1, CCDC63, JAG2, BBS12, KIF18B, FANCF, SCAMP2, OSBP2, XIRP2, VPS26A, HPSE, SHMT1, AADACL3, F5, LSM14A, LAMA2, VCX, ADAMDEC1, HLA-B, RNF111, SLAIN1, CFAP100, TRIM31, LVRN, EPSTI1, RAI1, KRTAP10-8, UBR3, MROH9, ZNF93, CMYA5, RAD54B, SCARF1, KRTAP5-8, IFRD2, TRPM1, PATE3, IDH2, ADGRG4, DTNBP1, ZNF16, ZNF91, RABL2B, SERPINA3, SMYD3, C1orf94, HGF, EPOR, KLHL20, PRDM12, BCAS1, ZNF496, AVEN, PPM1N, RCN1, WRAP73, AUTS2, PICK1, NADK2, FAM91A1, FAM174C, BTN3A3, GJE1, SPRR3, CRYL1, PAX2, MAFA, ZNF850, TCTN3, HERC2, ADGRE1, BAG4, GAS2L1, ZFP62, CCDC136, TRIOBP, C7orf25, ALK, CDCA2, NCF2, AFDN, FRMPD2, CHAC2, ETV3L, CDHR1, URGCP, CABP1, DUSP19, DLEC1, AGAP3, NTNG2, TYRO3, GOLGA6L1, NKAPD1, FBXW2, TTLL8, EPYC, PLEC, IGFBPL1, HTT, TMEM79, CASP14, TRIM74, SLC12A2, RAB11FIP1, LAMP1, CYP1A2, ZSCAN22, DCST1, DPT, ANKRD7, MAP4, ZNF514, SPOCK2, ADGRA3, DHCR7, TTC7A, AGAP5, FANCG, CARD10, AFMID, WNT11, ADPGK, ESPNL, SEMA4G, PRAG1, TMPRSS13, GAL3ST2, STEAP1, CEP126, ARR3, USP4, GABPB1, POU2F2, UTRN, RPGR, SSH2, CCDC62, NBPF6, MYO15A, C10orf67, ALG13, CHST15, FNDC5, EDIL3, MPEG1, SAA4, DRG2, ZNF721, MICAL2, FBLN1, OR5T3, ZNF566, ADH6, NOMO1, TMEM80, ZFHX3, ANAPC1, CACNA2D1, OR4D9, SPDYE1, SLIT2, RNPEP, TMPRSS2, R3HCC1L, GSTK1, DPH2, FAN1, BTC, LGALS13, RFWD3, PCDHA4, INSM1, SESN1, KRT18, CACNA1D, PRSS36, SLC44A1, PCED1A, CAPN5, CCDC88B, SETD6, MRTFA, ESYT2, TMEM145, RECQL4, GPATCH3, MYH7B, SOS2, FOSL1, AHR, LMF2, MDC1, FAM107A, ADAMTSL1, PPM1M, GGTLC2, BLM, KCTD11, HLA-C, ICOSLG, FAXC, ADAM29, ZNF180, CEP85, TMEM147, CCNJL, ZNF419, ARHGEF28, TLE2, VWF, FBXO24, ZSCAN5B, UNC45B, MTARC1, SETD7, ST6GALNAC2, FAT1, DGCR2, MTERF1, MELTF, AR, SMG6, LEMD3, ALKBH3, C1QL4, POLE, TAF1L, SP8, ZNF286A, TTYH3, GFI1B, GPR61, GOLGA8M, ZNF208, DNAH11, PTPRZ1, OR2T4, GAGE12J, CHCHD10, DDR1, CNTNAP3, LNP1, FBN3, NPIPB11, FADS6, DBH, ACTR5, CLK2, RAP1GAP2, ADAM12, PLIN3, ARFGEF1, SHC2, CHD8, HSF1, TOR1AIP1, JAG1, RNF25, SLC22A13, CTBS, MAEL, FRMPD1, PNPLA7, TOMM40, NOTCH2, TANK, CRIP3, KBTBD8, TMEM117, ANKRD33, UBAP1, TENT5A, KRT77, ROS1, LETM1, ACTL6B, CCDC178, GMIP, ZNF736, NRG2, ELP1, LRRC37A, SORL1, IFI44L, H1-8, IL1RAPL1, PLEKHF1, SPEG, POLB, EVX2, TM4SF18, AKAP11, WDR90, KIF1B, CAPN1, CALML5, TMF1, ZC3H18, RAD50, TC2N, HLA-DQA1, MACF1, CYP4A11, ZNF585B, FAM186A, FMO3, GSTO1, CLEC18A, FMNL1, VEGFA, RNMT, SLAMF8, AP4E1, UBXN1, DDX20, OTP, ZNF875, SV2A, DLX6, TRPM3, KATNIP, HIVEP3, FBRSL1, MTCL1, HRCT1, RRBP1, PUS7L, HLA-DQB1, CYP3A5, PIGS, TAAR6, PLEKHG6, LMOD1, SESN2, ABCA4, FABP4, CCSER2, PARP8, CARD9, BAIAP3, CDC42EP3, ERCC4, ARHGEF40, TEX38, GRIP1, VPS8, TPSD1, NRN1L, INTS15, CFAP44, NIPBL, ATP1B4, GAS2L3, GHSR, TAF1B, FREM1, OR2L13, MPDZ, ZXDB, TSNAXIP1, CTC1, GOLGA8S, VPS16, ITGB2, CYBC1, PCNT, LAMA5, GRAMD4, ZNF141, FSTL3, KDM4D, UGT2B11, ATRX, FAAP20, WDR62, SPTY2D1, ITGA11, CERS3, ZNF565, FBXO27, ATP8B3, PRAMEF4, CXCL2, HIP1, RIPPLY1, BICD2, MUC20, APC, HSPA14, COL27A1, BRD4, CHRNB2, SLC22A15, P3H2, FOXM1, MBNL2, ANO6, KRTAP5-10, GTF3C4, C1QL2, COL28A1, TUBB4A, ISCU, RABL6, MUC19, INPP4A, PER1, DISC1, KANK1, KIF19, PCP2, SCYL1, PRRC2B, SAPCD2, RBM44, PKHD1, C6orf132, IQCC, DIP2A, EML6, ALOX15B, RGS22, SPATA2L, MTR, GPRIN2, NACA, PLG, GOLGA6L6, IGFBP1, PPRC1, EMILIN1, FNIP1, HOOK1, CASKIN1, OR52E6, IFIH1, EPHA2, OBSCN, DENND2B, SPNS3, FRS3, ZNF212, LRRTM1, RTP1, GAPVD1, ROPN1L, HDGFL2, LIMS2, ZNF732, MIB2, CD164, MAN2C1, NANS, ATXN2, ERG, GAGE2A, PGC, KL, ERVV-2, FOXF2, NOP9, IFT172, POTEE, DNAH6, FGL2, EME2, SAAL1, GCNA, APOB, MZT2B, BLZF1, CX3CL1, TNK2, CHIA, KLC1, FASTKD2, CEMIP2, TXNDC2, SMARCA4, NCR3, NBPF15, SUSD6, SYNE2, NIT1, MUC5B, GAREM2, POU6F2, OR2D2, KMT5A, MYO7B, CHTF18, MPRIP, SMC1B, TXNDC12, MED4, SNAP91, ZNF366, SPRN, ZFP69B, AFF1, GABRR1, DNAAF10, CPZ, CFAP141, CAPN12, MMACHC, SERPINA6, FNBP4, TAL1, LRP1, FLG2, RNF31, QRICH2, PRICKLE3, IGSF8, OR2A7, CFAP61, OR11H1, PRSS21, FUCA2, SAMD7, CXCL10, C2orf69, TCAF1, OR1J4, OCA2, GABRR2, NUDT12, FNDC1, JPH1, ATRNL1, RAF1, TRIM44, ZNF665, ARID1B, VCX3A, IGFN1, SCN5A, C16orf96, NBPF20, RPS6KA1, UNC80, HCN3, PGA5, OR4C16, CDCP2, SLC37A4, CDHR5, MSH6, GOLGA8O, ADGRF1, PRAMEF10, GOLGB1, THADA, UTS2R, DSPP, AMHR2, MCM7, TRPM5, UBN1, PRDX5, KIAA0319L, CPNE2, MARCO, ABCA13, GPR17, NEFH, ESX1, KIAA1549L, PTGDR, LEFTY2, DDI1, TAFA3, WDR45B, TRMT5, CNOT6L, LILRB5, TIMCC, DRD4, THEM4, NMRK1, IL1R2, MEF2A, POTEF, NOTCH4, RNPC3, RADIL, CDK11B, DISP2, SEC16A, ZCCHC4, DAAM2, CFAP52, SLCO4C1, GPR137, POLRMT, TSHZ2, EZR, CHEK1, NLRP6, VWA1, HDAC2, BTN2A1, ZNF66, TBC1D3G, ABCG5, ZBTB38, HLA-A, SLC16A7, HSP90AA1, SEMA3D, XRN1, GAB2, POLA1, CNOT2, GPSM1, FOXP4, ABCC4, ZC3H3, AK9, ENAM, DNAAF2, ZMYM5, GPSM2, RASAL3, SIRPA, VSIG10L, RETREG1, NDUFB11, METTL5, ACOT12, MAST2, SPEM2, TECTA, FAM110C, ADGRV1, DNAH3, AQP10, FZD6, PHKG2, CCDC170, PCNX2, KRTAP9-8, ZC3H13, AGAP4, ACAD11, NBPF1, PARD6B, FAT2, RARRES1, PIKFYVE, KIF26A, MYOM1, DKK1, TEX14, WAS, XKR9, LRRC26, FREM3, CCNB3, CCDC73, CACNB1, NPIPB6, TBX5, GEMIN5, ELOVL4, RBM15B, ASTN1, C6, KRTAP2-2, SHANK3, PCDHA9, METTL9, ENDOG, SLC6A3, CPED1, ERFE, AK2, MYO5B, BEAN1, P2RX7, SURF6, NACAD, FAM217B, OR51I1, URB2, TCFL5, C10orf71, SLC2A7, TMPRSS7, OR8K5, ZNF540, SETD1B, PCSK5, MICAL3, CD109, ZXDC, MUC4, ATRN, PRCC, SOX17, ZNF880, KLC2, CEP162, UBE3D, TOM1, MN1, AFAP1L2, TAF6L, SLC22A14, DSG3, ADAMTS14, HERC1, CYP2B6, OTOA, RPTN, SMC6, ZNF106, MYOF, EGFLAM, SMPD1, ESRRA, TMEM128, IPO5, DNASE1L2, HLA-DQA2, ABHD16B, USP17L18, GLIPR1L2, IQSEC2, NUP107, BCL6, EFNB1, WWC3, CUL4A, BCORL1, AHCTF1, CFLAR, CLCN1, CAPNS1, ANXA4, CNMD, PCDHGA12, METTL16, NAA60, EPPK1, VWA2, HSF4, LDHA, HSD11B2, PRRT2, PRKRA, TF, LRRC31, LRIF1, ZMAT1, DSCAM, TRIM5, UBTD2, CPXM1, MRPL49, MCM4, ECPAS, LILRA6, CUL4B, EPX, BRINP1, ARHGAP10, ARSD, ZNF318, GCSH, PYGM, OR51A4, CFAP90, ZDHHC7, SSTR1, SEC63, PTPN5, CTBP2, SH3GLB2, MTRR, SIL1, ZNF571, MOK, PCDHB12, NOM1, DNAH8, RP1, ABL2, GRIN2A, ATP6V0A1, PSG5, DNAJC21, CPS1, PCDH15, GOLGA8Q, MTIF2, MGAT5B, LIAT1, MVK, HK1, ZNF778, BSPRY, SLC6A16, SHPK, ARHGEF5, OR2T34, SYT11, DGKQ, FHOD3, IGFL1, OTOP1, KRTAP10-1, COL6A3, GLI3, MCF2, ACACB, NFIA, PTPRB, WDR93, PADI1, ZNF81, WDR25, ADHFE1, AKR1C3, TSPY8, CYP2R1, SLC24A3, PLBD1, CABP5, IL3, CEP290, SLC16A5, SHROOM3, ROR2, POM121, TMEM121, GOLGA6D, CCRL2, CFAP65, ABTB2, PITPNA, NBPF12, CARTPT, EVL, NUP214, UNC79, TJP3, TNRC18, WIZ, USP49, TEX13B, MEX3D, CFAP46, ATXN3, SMG8, NAV2, GZMM, ZPBP, ASH1L, NLN, INAVA, LCORL, RBSN, PPP1R27, BCKDHB, TGFBI, ARAP3, LRRC3C, FUT2, DNAH9, CFAP43, IL17RE, UGT1A8, MGST1, TMEM184A, CDR2L, EPS8L1, OSBPL7, MC2R, NKX2-3, GGA1, EGFL7, HNRNPD, ITCH, CFAP57, C10orf53, ATP2B3, SP9, WAC, TP53TG3D, TDG, SH3BP1, FOXO1, GPER1, WDR27, ERAP2, CENPB, BIRC6, GOT1, SYPL1, NT5E, LAMB3, ZNF613, CCDC88C, MRPL16, GPR39, HNRNPUL2, ZFYVE26, GGA2, CEP41, ASMTL, SPATA6, FAM170A, IRF2BPL, CNNM2, CCDC7, ODAD1, TBC1D30, OR2T35, UPK1A, MYO7A, TTC29, TMEM59, DCHS2, CEP170B, OR10H3, FREM2, MEP1B, LRRC43, POTEH, NCKIPSD, AKAP9, TKFC, PTPRQ, MYO9B, SLC2A4, NPIPA5, TMEM44, NFIC, IL6, DNAH1, SPDL1, GOLGA5, C2CD4C, OR14K1, MUC6, SETD4, NEB, SLC2A4RG, ASCL1, ATP1A3, SUN2, SLC25A31, MAN2B2, RAD21, TGFBR3, ACADM, ANGPTL6, VEZF1, NCAPH, RCN2, ATP2A2, AGL, TNR, LGR5, OR6J1, TACC2, INTS4, ABCA6, ENGASE, RBAK-RBAKDN, ZC3H14, TMEM154, GHRL, TG, XRRA1, POLR3A, SLC34A1, HYDIN, ELMO1, SIRPG, SLC9B1, TRIP11, ANKDD1B, AP2A2, TM9SF1, DGKZ, MUC7, BRI3BP, VAMP5, LURAP1L, FLACC1, CNTNAP3B, CITED4, HDGF, FANCA, ADRA1D, PRDM9, CLCA2, IQCN, EMSY, MTMR11, FBXL22, ACER1, RHO, SREBF1, SMC2, MCC, CNPY4, FABP1, INHA, PABPC3, TARS1, ZNF729, SPRY4, AGBL3, ZNF658, MCM3AP, CSF2RA, MLKL, DNAH14, RIC3, FIS1, PIGQ, TRIM45, IQCF1, PPP1R9B, UROS, WDR1, INTU, DEUP1, CLPP, PCLO, MISP, DHRS7C, SLCO1A2, TARBP1, AHDC1, RGS12, ATXN7, AKAP6, CRBN, ZNF519, FAM185A, TEX2, UBXN4, MCM3, FNDC3B, SLC6A15, ANHX, ZDHHC8, AGXT2, GPR87, KBTBD7, CHUK, PIK3R1, PSG9, CSN2, RNF19B, NXNL1, DCDC1, PLVAP, SCRN3, C2CD3, C2CD4A, BCL7B, RP1L1, KIF13B, CETN1, USH2A, PPP2R3A, NCSTN, EIF2S3B, PPFIA1, ING1, MYO1H, OR8J3, FEZF1, MYH13, DDX4, DUOXA2, CCDC148, PDE4D, POTEG, IQGAP1, MKRN1, SDHD, ANKRD6, TYW1B, VASN, POFUT2, NR6A1, MUC22, PGBD4, ZFHX4, LRRC37A2, RNF19A, APOBR, HELZ2, FOXN3, DZIP1L, KRT83, KLHL6, PTPN21, TTLL7, FOXO6, OGFOD1, WDR83, ZNF132, TENM2, MAGEB6, KIAA0040, ZNF783, LENG1, SLC27A4, MRPS12, NBPF10, SARM1, PLA2G1B, TMC8, PIGN, AXL, VPS13C, CTU2, GPR42, POR, CRYZL1, HCK, BMP2K, INVS, LUZP1, TNS1, GPR139, PILRB, SON, SPR, ZNF343, MYLK, TPRX1, RIPOR2, KRTAP5-7, GUCA1C, NUP210, ZNF837, TNXB, NLRC5, PELP1, CR1L, SLC22A23, EVI5, ZNF879, EXD1, NHS, NCAPD2, ATF7IP2, AQP9, LRRC38, STK11IP, ZNF502, CNTROB, IL17C, BTBD2, CLEC4F, ARHGAP22, CRYBA1, SH2B3, EML4, AKR7A3, RNASET2, ADAMTS2, ADARB2, CNDP1, AP3M2, LIFR, AK3, NIPA1, PCDHGB4, ANKLE1, SEL1L2, ZNF90, ZBED1, WSB2, LIPT2, KRTAP9-1, THRSP, WIPF3, TMEM39B, ASCL2, SNTB1, ZNF808, TOP6BL, TRPV4, EPCAM, GOLGA8N, RGPD3, DNAH5, MAST3, CAT, GDF7, BLVRB, INPP5J, FOXK2, TEDC1, ZNF727, ZNF683, ZSWIM6, HDHD5, LCTL, APOL2, MFAP3L, UPF2, CLPB, SEC24D, CCDC14, APBA2, FAT3, SI, GLT6D1, FANK1, OGDH, C1orf87, NEMF, PKD1, ANKRD18A, RBP3, MAP3K10, POLG, AJAP1, KIF5B, VPS13D, IGF2R, FER, WHRN, TENM1, AKNAD1, ELANE, NEXN, KRT1, KCNC3, KRTAP4-16, PLPP6, MECP2, USP44, SLC60A2, PRAMEF2, LPIN1, PI16, MRPL2, KIF2B, SLX4, CAPN3, BLNK, CNNM3, BCL11B, CYB561, YEATS2, AREL1, SH3PXD2A, HROB, ZNF644, MMRN1, CLIP3, ZWINT, NR1D2, PLXND1, S100PBP, HRNR, PLA2G4E, TBC1D23, ZBTB11, AMY2B, TRIM58, AMPD1, CRAMP1, NDOR1, PILRA, MRPL13, CTAGE8, RNF17, ALMS1, SCN4A, GARIN5A, RPS6KA5, TRPA1, CRNN, PGAP6, LRSAM1, VTN, NBPF14, PRR12, RASA4B, KDELR3, APTX, OR11G2, UGT2B4, GAN, UHRF2, CHD3, TOX, SRBD1, MSH3, ADAMTS18, NPC1L1, RAD51D, ATM, TUBGCP6, SVIL, KRTAP1-1, TAF4, TK2, ZBTB20, ANKRD30B, BRF1, TRPM2, FRYL, GATD3, TRIM40, ABCA3, KIR2DL3, ZIC5, RBM10, OR8G5, GALNT12, APLP2, ZXDA, NISCH, RNF40, DNAJC13, WFDC1, ZNF664, ZBTB1, C12orf42, ULK4, BICRA, CEP192, TBP, TLR5, GNPAT, NPC1, SSTR3, C14orf39, TRIM11, HPR, KRTAP5-5, SERINC1, KRTAP4-9, WDR89, H1-2, CFAP54, ZNF674, ATAT1, ABTB1, ATP2C2, DAB2IP, UBAP2L, RBM27, AFTPH, CENPV, KLF4, SALL3, CDKL3, PLIN4, MIS18BP1, KRTAP4-7, PDE11A, CUX1, CAPSL, ZNF700, ARHGEF7, PKD2L2, CPNE1, RNF5, ITIH5, TRAK1, TSPO, ALDH18A1, GP1BB, ACKR3, TEKT4, THAP6, CLHC1, DNAJB7, MBOAT2, GBE1, NALF1, AP5Z1, PHAX, NFE2L3, FCGBP, CYP39A1, CA8, UBXN6, PRRC2C, TLN2, RERE, CD46, PLEKHA8, GCKR, FRMPD3, SHOC1, METRNL, STRN3, TNRC6C, FMC1-LUC7L2, HSPB3, SYNJ2, MED6, PPARGC1B, ZP2, PMEL, INF2, ALAS2, OR2F1, POU2F1, NDUFV3, CEP164, TICAM1, DNAH10, CLBA1, KRTAP9-2, ZNF792, AP3M1, CHST13, MYH9, ARPP21, IQSEC3, IPO11, UBTD1, CAPN14, PER3, PTDSS2, MYB, ZNF276, RAD54L2, KDM2B, ASPN, CCDC149, COG7, KIAA1210, CSMD1, ARHGAP4, COLEC12, BTBD7, IBTK, EPS8L2, TRIM36, PWWP2A, NLRP1, TFCP2, COL8A1, NDUFB10, POGZ, AMBP, KIF9, ZBED5, SYCP2, FSIP2, SH3GL3, KTN1, TNPO1, MORN1, DHRS2, COL6A1, DROSHA, PRRT3, GAS6, ERCC6L2, PLEKHN1, FOXA1, R3HDM2, SLC9C1, SLITRK1, CDC7, TSC2, MAPK8IP1, DPY19L2, NRG3, ZNF235, CGREF1, HAUS1, MMP16, PCDHGA7, APC2, MYRIP, SNX14, OXER1, ZMIZ2, SLC7A11, SPAG16, SLC22A31, RSBN1, MEI4, ASXL3, TSR1, AHNAK, AGRN, TXNIP, RBM39, CYP27A1, PLCD1, MCF2L2, RGS9BP, ZBTB49, MSLN, TLN1, CYP4F3, IP6K1, CEP120, GP1BA, CCNJ, LMTK3, MTPAP, ELFN1, POU4F1, IVL, IQGAP2, FAM209B, KIF15, KRTAP19-1, BAZ2B, RASGEF1B, DLX5, XYLT1, OXLD1, SPAG8, FOXD4L3, FBLN2, SPRED2, IL17RA, KRTAP4-2, ZNF681, ORAI1, LRGUK, TASOR2, ZNF107, WDR24, ARID5A, PEX6, TBC1D9B, OSGIN1, GAMT, BAZ1A, AGAP6, NOTCH1, HAP1, HAL, MARCHF9, RASGRP3, MAP3K20, CLIP4, TGM6, LPA, BRD10, PKDREJ, TRIM39, MUC2, PAX4, MBD2, RBM33, PCDHB14, SHISA9, LRCH4, MUC17, LTN1, AFG2A, WDR20, ZNF469, AHRR, TPTE2, CNTRL, ELL, PSPN, PRB4, TUBE1, ADAMTS7, SLC12A1, DPP7, LRIG3, KRTAP5-3, SPTBN5, MANEA, ZC3H4, PRTG, MUC21, VPS41, CD163L1, OR2A5, SLC12A4, SORBS2, ITPK1, PLA2G4D, TMEM150B, SLC25A30, PATJ, USP8, CLEC16A, P2RX5, SPECC1, HBZ, SYTL2, TSHZ1, ZNF772, GSS, GSDME, WARS1, NGDN, LRRIQ1, ATP6V1C2, ZNF20, SYNE1, B4GALT7, RBMXL3, GLRA1, RLBP1, RIMBP3, RCAN2, GJA3, PRKDC, MTHFD2L, NUTM2F, SCGB3A1, IGFBP2, SPATC1, FAM151A, TIGD4, CHD9, TNS3, FAM161B, LAMB2, GOLGA1, GRIN3B, SPEF2, NBPF9, PIK3C2A, MRGPRX4, SAMD1, SCTR, INSYN2A, PODXL, ADAMTSL3, FAM222A, TSLIG2, MARCHF6, ELP4, OR6B1, KIF27, TAP1, PLEKHA5, ANXA6, CLEC6A, LIMCH1, ZSWIM4, RECQL, EXD3, MBD5, ZDBF2, KMT2C, ODR4, ZC3H11D, PARP1, GOLGA6L10, SARDH, SRCAP, BCR, NPIPA8, IMPDH2, STARD7, COL9A2, DCHS1, KIF14, MYH6, CDK11A, ERICH5, CTSC, POTEM, EEF1D, ZNF707, PLIN1, GOLGA8H, RALGAPB, CBX2, LIMK2, MESP1, MAMDC4, SENP5, PPP1R3A, CGNL1, DTX4, NCOA6, ZNF572, AHNAK2, DCAF8L2, FOXD4L6, DNAAF3, DUOX1, SCAF4, PSG1, PPM1D, TTN, OR10H1, FMOD, HDLBP, RPGRIP1L, EPS8, OR2H1, OR6M1, GDF11, USP17L17, PRR23A, ARHGAP17, FASN, SF3B1, RLN2, FAM227A, SPTB, TNNC1, DENND4A, SLC22A10, LYPD4, INPP5F, LIG4, IZUMO4, ANXA10, AXIN1, HOXB2, C3orf62, NEBL, SORBS1, BUB1, ROBO3, CNTN5, LMO7, KRTAP10-12, ACTL8, KRTAP5-4, ZNF224, PRB2, REV1, GAK, DNAAF5, IFT46, SLC25A47, LRP1B, SENP6, ULBP3, OR10AG1, SDC3, SIGLECL1, CCDC177, RBFOX2, ZAN, ZNF284, KRT36, ABHD17A, FHAD1, PPHLN1, ATN1, HP1BP3, DENND2C, SLC46A2, EHBP1L1, RBPJL, FOXD4L5, TSPEAR, MCTP1, HECTD4, OR2T2, KRT78, GMNC, ENTPD2, DUSP6, FAM8A1, ANK2, TSPYL6, TMPO, CNGA2, GCNT7, ZNF835, PRG4, TRIM24, ZNF543, WDR81, ERLEC1, CLEC4E, ERO1A, BRCA2, ATF4, COQ8A, KRT86, MRPS9, ZNF98, FLG, ZKSCAN7, PALB2, NWD1, ADAMTS4, BLTP2, BDNF, SUGCT, ALPK1, PCDHB15, SKOR1, ARHGAP32, FAAP100, IL1RAPL2, CCR4, IGDCC4, PITPNM2, SVEP1, EPHA7, TMEM247, TMEM131L, NOC4L, TCHP, LRRC7, CAPG, CYP2C19, ATP13A3, PHLPP1, ZNF526, ZNF626, SF3A2, SLC2A8, FOXL1, RSRC1, FLT1, MUC12, PHKG1, SNAI3, IL10RA, SORD, LRIG2, DIP2B, CHD1L, ZNF57, IGSF10, NPBWR1, APMAP, SDK2, NCF1, DACH1, SLC7A2, CHRNA2, VRK2, E2F4, POLK, KIAA0586, TTC28, LAMA4, SLC29A4, KAT6B, HLA-DRB1, D2HGDH, TDRD5, MAGIX, HSPG2, CASZ1, CLCN2, CDH5, SLC47A1, SNX9, AMIGO2, EID2, OR4X2, ZNF575, TONSL, SIX6, SIX3, TREM2, KDM5D, MANSC1, POU6F1, ERICH6, GRB7, OLFML2A, SIDT1, ZBBX, KMT2E, PLEKHH3, ZNF350, OR4K13, OR5M3, INSR, IL21R, DMBT1, MAU2, TAF1A, KRTAP4-8, HEATR5A, ZNF749, SHISA7, ZNF71, ZNF714, IPO9, SUMF2, NHP2, COL14A1, ZNF853, HNF4G, CD34, C5orf47, BABAM2, SLC12A5, FBF1, AHCY, KRT4, SOBP, NOP16, RHCE, GEN1, NAGLU, INSRR, RPL14, MEAK7, EFR3A, PRB1, DNAH7, ZNF780A, FANCD2, ANKK1, MERTK, NTSR1, TUBGCP4, DST, KRTAP4-11, TMCO4, RAD51AP1, FRY, RHBDL2, NUP98, NEK3, FHDC1, MUCL3, CLIP1, SCN1A, PROSER2, PCDHB10, TMEM38A, POLR1G, ESR1, SMARCA2, VCX3B, ACOXL, ZFAND4, HENMT1, TET2, KRTAP10-2, CADPS, HAPLN3, TBX21, RYK, FCGR2A, ZNF615, ZSCAN5A, SLC49A3, OR51S1, TRMT13, SPTA1, USP31, VPS13A, PTPRN2, DOCK3, PLEKHM3, TIGD1, RNF103, HLA-DRB5, IGSF22, SH3RF3, CERT1, TMEM88, SFT2D3, ZNF214, NSUN3, SECISBP2, PRR11, ZNF525, HHIPL2, TDRD7, ITIH6, TYW3, PAX1, MAGI2, SACK1F, LLGL1, KIAA1586, E2F2, PLA2G3, CACNA1A, GAGE10, ASTN2, SERPINB6, ZCCHC2, RPL3L, AGMO, NABP2, PLCH1, MRPL23, PPP6R2, KDM4C, PDE12, RBM17, OGFR, IDI1, HDDC2, PIGO, PAPLN, KRTAP10-7, MTA1, SLC9A9, SLC9B2, MKS1, KDM6B, ARAP1, FCHO1, TMEM255B, SYT6, CD177, IGSF9B, PTCH1, DENND2D, PLXNB3, BPGM, SENP3, NUTM2D, UGGT2, MAP9, PDZRN4, ARMCX4, MARF1, DIS3L2, MOGS, MDGA1, EMC1, CPSF1, GAD2, ADCY10, HS3ST4, SLC9A6, PGGT1B, NUP153, NEUROD1, SLC26A1, TNFRSF11B, FPGS, CHGA, DAPK1, KREMEN2, ZNF230, RTEL1, FBN2, DMRTA2, MYBPC3, C9orf72, TTI1, FAM47A, OR4F17, ZNF623, IVNS1ABP, MUC1, KRTAP5-1, CSF2RB, FAM120B, FUCA1, USF3, UTP14A, DDX50, FLVCR1, ZNF443, SPATA13, PLXNB1, TYMP, PLPP5, PLCB3, MUC8, TBC1D17, EBLN2, OR10H5, TCHH, ZNF677, FHL3, F12, ENDOU, CBY3, ARG2, CYP2D6, GON4L, EIF4E3, MYO1D, EP400, FBXL14, SPICE1, DAO, TMEM253, SPATA6L, ARPC1B, CCDC125, MOV10L1, FOXD4L1, RC3H1, ACAA1, MRTFB, LTBP4, KRT2, BSN, CCDC40, UCMA, ZDHHC11, CATSPER3, IQUB, ANKRD30A, HDAC5, PRAMEF1, CASR, ARHGAP21, SSC5D, CYFIP1, ZC2HC1A, NPY1R, URI1, OR4K15, SDK1, ZNF506, CFI, MYF6, GPX1, KPNA6, SPANXC, RLF, DOK5, LRP12, NAALADL2, AKAP12, OPALIN, SEL1L3, PKHD1L1, LRRC17, LRP2, CAMKK2, PAK1IP1, PAEP, ARVCF, KIF17, TSSK2, ZSCAN10, UNKL, ANO5, MLYCD, ASPM, PIEZO1, SLC19A1, URB1, C11orf91, CPEB2, SCAF1, NOS1, TRPM6, GPR18, UQCC1, ADAMTS13, C11orf24, ACR, DRC7, FUT1, NUAK1, TPRG1L, OR4B1, ATAD2B, SEPTIN7, TGOLN2, TARDBP, GNLY, LRRC53, CAPN11, RIPOR3, KIR3DL1, PPP1R21, SMOC2, LGI3, C12orf76, SYT15, MMP1, GGN, GCAT, GLP2R, MBD3L3, KCNK13, TJAP1, SHANK1, CCDC60, LRTOMT, NIN, NKAPL, HABP2, SOX18, PRX, OR10G3, AP3B1, HMMR, PIPOX, NRG1, KCNN3, FCHO2, PDILT, TTF1, BICDL2, CMTM8, DRAXIN, CELSR2, ILK, SPMIP8, AKAP8, ZNF708, DOT1L, ASPH, BEND7, GID4, POMT2, WASL, SERGEF, ADAM33, KLK5, CAPN15, NEK1, TBC1D22B, TFAP2C, ARK2N, SPG11, KRT10, ADGRA2, SURF2, ZNF786, CD300E, MRPL21, FAM47C, CDKL5, NKX2-6, OR3A1, SPEN, GSPT1, BCAS3, EYS, TAAR2, DHX35, ZNF655, TPSB2, ZBTB32, KY, CHL1, ANKZF1, USP34, ZNF384, SLC34A3, LARGE2, PALM2AKAP2, SORBS3, C9orf85, VGLL3, PPEF2, FSCB, TRPV6, TMEM52, MCF2L, SFMBT2, ARHGAP5, TRPM7, ATXN1, USP6, IREB2, GPBP1, GDE1, MEGF11, NDUFV2, ZNF429, ALX1, PLCH2, FCSK, P2RX6, TPSAB1, LRBA, CWH43, PHKB, APOBEC4, RAMP3, PEX5, DNASE2, CCDC86, MAML3
